Gene lists read by software from the paper's tables and supplementary files (Rummagene). Names were converted to human gene symbols, whatever the organism studied; row order is not kept.

Genes (133): ABCC9, ACTA2, ACTN4, ANGPTL4, ARHGAP10, ARID5B, ATP1B2, B3GNT2, BGN, C1S, CALD1, CCDC80, CD48, CERS6, CHCHD10, COBLL1, COL14A1, COL4A1, COL4A2, COL5A3, COX4I2, COX5B, COX7B, CPM, CSRP1, DAAM2, DLC1, DPYSL2, EBF1, EBF2, ECRG4, EDNRA, EDNRB, EFHD1, EGFLAM, EPS8, FBLIM1, FERMT2, FHL1, FHL5, FILIP1L, FLNA, FRMD3, GJA4, GLT8D2, GPAT2, GPRIN3, GRK5, GUCY1A2, GUCY1B1, HES1, HIGD1B, HMOX2, IGFBP5, IL34, ISYNA1, ITGA7, ITIH5, ITM2C, JAG1, JMJD6, KCNE4, KCNJ8, LGI4, LHFPL6, LMOD1, LPL, LRP1, MAGED2, MAP1B, MAP7D3, MCAM, MEF2C, MFGE8, MTHFD2, MYL9, MYLK, MYO1B, MYOF, NBEAL1, NDRG2, NENF, NR2F2, NR4A1, OAZ2, PACSIN2, PACSIN3, PDE3A, PDE4C, PDGFRB, PDXP, PEBP1, PELO, PHLDB2, PIK3R1, PLXNB2, PMEPA1, PPP1R14A, PRDX4, PTEN, RAPGEF2, RASD1, RASL11A, RBPMS2, RCSD1, RERGL, RGS5, RHOBTB3, RNASET2, ROCK2, RRAS, SELENOM, SEPTIN7, SLC12A2, SLC6A1, SLIT3, SOD3, SPRY1, STEAP4, STOM, SUCNR1, SYDE1, TAGLN, TFPI, TGFB1I1, TIMP1, TIMP2, TLN1, TNFRSF21, TPM2, UBA2, VCL, ZYX
Column: 41467_2025_58897_MOESM7_ESM.xlsx-Macaque_cell_type_markers-Pericyte

Genes (132): ABLIM1, ACKR1, ADAM10, AFAP1L1, ALDH1A3, ANKRD37, ANXA3, ARHGEF15, ARL15, CCM2L, CD300LG, CD52, CD82, CD93, CDA, CDC42EP3, CEMIP2, CFH, CFLAR, CLEC3B, CLU, CMIP, CPD, CPNE8, CSGALNACT1, CTNNAL1, DAXX, DDIT4, DHRS3, DUSP6, EDN1, EFNB2, ELK3, ENPP4, EPHB4, ERG, ERO1A, EVA1C, F11R, FADS3, FAM107A, FAM167B, FGL2, FKBP5, FLI1, FMO2, GATA2, GBP3, GIMAP4, GIMAP6, GIMAP7, GIT1, GJA1, GPR146, HLA-DMA, HLA-DQA1, HYAL2, ICAM1, IER3, IFNGR1, IL1R1, IL4R, INHBB, ITGA5, ITM2A, ITPR3, JAM2, LAPTM5, LDB2, LIFR, LMO2, LRRC32, MAP3K11, MAP3K6, MFNG, NCK1, NCOA3, NDRG4, NET1, NPDC1, NPR1, NUCB1, PIK3C2A, PIK3R3, PITPNC1, PKP4, PLIN2, PLPP1, PLTP, PRKCH, PSMB9, PTBP3, PTGER4, PTPRB, PTPRM, PXN, RAB11A, RALA, RALB, RAVER1, RFLNB, RGCC, S100A16, SAMHD1, SEMA3G, SGK1, SH3BP5, SLCO1B3, SLFN5, SMAD7, SOX17, SPCS3, SPOCK2, SPTLC2, STC1, STX11, SULF2, SYNE1, TEK, TGM2, TMEM150C, TMOD3, TNFAIP1, TNFRSF10A, TNFRSF1B, TNFRSF6B, TRIML2, TRIOBP, TSPO, UGCG, USHBP1, VPS37B
Column: 41467_2025_58897_MOESM7_ESM.xlsx-Macaque_cell_type_markers-Unnamed_9

Genes (125): ACTA2, ADGRL3, AEBP1, AGT, ARHGAP10, ARID5B, ATP5IF1, BLVRB, BNIP3L, C1S, CCDC9, CD44, CDKN1A, CHCHD10, CLTA, CNN3, COL14A1, COL1A1, COPS9, COX6B1, CSRP1, CTSD, DCN, EBF1, ECRG4, EIF1B, EIF3E, EIF3F, EIF3H, EPS8, FGF7, FHL1, FILIP1L, FLNA, FST, FSTL1, GEM, GGT5, GPX4, GSTM5, HES1, HOPX, ID4, IGFBP5, IRAG1, ISYNA1, ITGA7, ITM2C, JMJD6, KCNE4, LDHB, LGALS3, LGI4, LHFPL6, LITAF, LMOD1, LPL, MAP1B, MAP7D3, MCAM, MGP, MGST3, MPRIP, MUSTN1, MYC, MYL9, NDRG2, NDUFB10, NENF, NPM1, NR2F2, NSA2, NT5DC2, OAZ2, OLFML2B, PABPC1, PALLD, PARK7, PARM1, PAWR, PDGFRB, PDXP, PEBP1, PELO, PLPP3, PMEPA1, PODN, PROCR, PRRX1, RAB13, RAMP1, RASL11A, RGS16, RGS5, RHOQ, ROCK2, RPL36A, RWDD1, SAT2, SDC2, SDC4, SEC61B, SELENOM, SLC25A5, SLC38A2, SLC7A2, SMDT1, SOD3, SPCS1, SSBP3, STEAP4, STOM, SYTL2, TAGLN, TCEAL4, TIMP1, TIMP2, TMEM165, TMEM176B, TNC, TNFRSF21, TPM2, UQCC5, ZEB2, ZYX
Column: 41467_2025_58897_MOESM7_ESM.xlsx-Macaque_cell_type_markers-Smooth_muscle_cell

Genes (129): ACKR1, ADAMTS9, ADCY4, AFAP1L1, ALDH1A3, ANXA3, APOD, ARAP3, ARHGAP31, ARHGDIB, ARHGEF15, CD300LG, CD52, CD82, CD93, CDA, CDC42EP3, CEMIP2, CFLAR, CLEC3B, CLU, CMIP, CPD, CPNE8, CSRP2, CTNNAL1, CTNND1, DAXX, DDIT4, DUSP6, EDN1, EFNB2, ELK3, EPB41L2, ERG, EVA1C, F11R, FAM107A, FAM110D, FAM167B, FBLN2, FGL2, FILIP1, FLI1, FLNB, FMO2, GARRE1, GATA2, GIMAP4, GIMAP6, GIMAP7, GIT1, GJA1, GPR146, GPRC5B, HLA-DMA, HLA-DMB, HLA-DQA1, HSPA12B, HSPG2, HYAL2, ICAM1, IFIT3, IFNGR1, IL4R, INHBB, ITGA5, ITM2A, ITPR3, JAM2, KIAA1217, LAPTM5, LDB2, LMO2, MAN1A1, MAP3K11, MAP3K6, MFNG, MINDY4, N4BP1, NCOA3, NDRG4, NKTR, NOSTRIN, NOTCH1, PDGFB, PIK3C2A, PIK3R3, PITPNC1, PLCB4, PLVAP, PREX2, PRKCH, PRSS23, PTBP3, PTPRB, PTPRM, RALA, RAVER1, RFLNB, RGCC, RGS3, RND3, S100A16, SEMA3G, SGK1, SH3BP5, SLCO1B3, SLFN5, SNCG, SOX17, SPOCK2, SPTLC2, STC1, STIM2, SULF2, SYNE1, TEK, TIE1, TMEM150C, TNFAIP1, TNFRSF10A, TRIM22, TRIML2, TRIOBP, TSPO, USHBP1, WARS1, ZEB1
Column: 41467_2025_58897_MOESM7_ESM.xlsx-Macaque_cell_type_markers-Unnamed_11

Genes (125): ABLIM1, ADAM15, ADGRF5, ADGRG1, AFAP1L1, ANXA3, ARAP3, ARGLU1, ARHGEF15, ARL15, BACE2, BMPR2, BTN3A2, BTN3A3, CARS1, CASKIN2, CAV2, CCM2L, CD109, CD300LG, CD34, CD46, CD52, CD82, CDC42BPA, CDH5, CDKN1C, CFLAR, CLEC14A, CLIC5, CPD, CRYBG3, CTNNAL1, CTNND1, CXCL12, DAXX, DOCK9, EGLN1, EHD2, ELK3, EMCN, EPAS1, EPB41L1, EPB41L2, F11R, F8, FADS3, FAM107A, FLT1, FMO2, GPRC5B, HLA-DMA, HLA-DMB, HLA-DQA1, HSPA12B, ICAM2, IFIT2, IFIT3, IFNGR1, IGF2R, IL10RB, ITGA6, ITM2A, ITPR3, KRABD2, LAP3, LIMS2, MACF1, MAP3K6, MCC, MCF2L, MEF2A, MGLL, N4BP1, NCOA3, NDRG4, NECTIN2, NES, NHERF2, NKTR, NRP1, PALMD, PARP14, PDGFB, PHACTR2, PIK3C2A, PITPNC1, PTBP3, PTPRB, RALA, RAPGEF5, RASAL2, RBP7, RESF1, RFLNB, RFTN1, RGCC, S1PR1, SEC14L1, SEMA3G, SETX, SGK1, SHROOM4, SLCO1B3, SLFN5, SNRK, SPTAN1, SWAP70, SYNE1, TBX3, TEK, TIMP4, TMEM150C, TMEM88, TNFAIP1, TNFRSF10A, TNFSF10, TRIM22, TRIML2, TTYH2, UACA, UGCG, USHBP1, USP22, VPS37B
Column: 41467_2025_58897_MOESM7_ESM.xlsx-Macaque_cell_type_markers-Capillary_endothelial_cell

Genes (131): ACAD10, ACKR1, ACKR3, AEBP1, AIMP1, ALKBH7, ANP32B, ANXA1, APEX1, ARF3, ARHGAP10, ARL2, ARL4A, ATOX1, ATP2A2, BCL7C, BLOC1S1, BTF3L4, CCDC107, CD55, CNN1, COL14A1, COPE, CPE, CRTC3, CRYAB, CSTB, CTSF, CTSL, CUTA, CWC15, CYC1, CYSTM1, DAAM2, DCTN3, DDIT3, DIABLO, DUSP23, DYNLL1, EDNRA, EFHD1, EIF3G, FHL1, FKBP8, GADD45A, GADD45GIP1, GLO1, GPX4, GSTM5, GUCY1A1, GUCY1B1, GUK1, HCFC1R1, HINT2, HRH2, HSBP1, IMPDH2, ISYNA1, ITGA7, ITM2C, JTB, KCNE4, LMO4, LRP1, LSM4, MAP7D3, MAPRE2, MCAM, METTL9, MICOS13, MRGPRF, MRI1, MRPL11, MRPS6, MSRB3, MYDGF, MYH11, NDFIP1, NDUFA12, NDUFB7, NDUFS8, NENF, NEXN, NFIL3, NHP2, NR2F2, NTN4, PALLD, PDCD5, PDGFRB, PDLIM3, PDLIM7, PFDN2, PGM5, PIN1, PLVAP, PRDX5, PSMA2, RAB13, RBFA, REX1BD, RGMA, RNASEH2C, RNH1, RRAGA, S100A4, SARAF, SEC61G, SIVA1, SLC25A4, SLC39A4, SLIRP, SLIT3, SORBS2, SRSF9, SSBP3, STING1, STOML2, SYTL2, TALDO1, TCEAL4, TESC, TGFB1I1, TPM2, TRIB1, TRMT112, TSC22D3, TTLL13, UFC1, WFDC1, ZFHX3
Column: 41467_2025_58897_MOESM7_ESM.xlsx-Macaque_cell_type_markers-Unnamed_13

Genes (116): ACE, ACKR1, ADAM10, ADAM15, ADCY4, AKR1C8, ANKRD37, ARF3, ARHGDIB, ARL4A, ARPC3, ATP6V0E1, BCR, BZW2, C11orf91, CD93, CDC42EP3, CEMIP2, CLU, CMIP, CNN3, COMMD6, COX4I1, CPE, CSGALNACT1, CSRP2, CTSC, CYSLTR1, DNAJA1, DOCK11, DUSP23, EIF3L, EIF4B, EPHB4, ETS1, FAM110D, FAM167B, FBLN2, FKBP1A, GLO1, HEG1, HNRNPA1, HSD17B11, HYAL2, ICAM1, IL1R1, ITGA5, JAM2, KRTCAP2, LDB2, LHX6, LIFR, LMO2, LRRC32, MAN1A1, MATN2, MCTP1, MGP, MIF, MYC, MYOF, NFKBIZ, NOP10, NOSTRIN, NPDC1, NPR1, NSUN4, NUCB1, NUCB2, PALMD, PDIA5, PKP4, PLAT, PLCB4, PLCXD3, PLEKHO1, PLK2, PLTP, PLVAP, PRCP, PRSS23, PTTG1IP, RAB11A, RAB13, RAB5C, RAN, RND1, RND3, RPL22L1, RPL36, RPL36A, SCARB1, SCN1B, SELENOH, SELP, SH3BGRL3, SH3BP5, SMDT1, SNRPB, SPTLC2, SSR4, STC1, STX11, SUB1, SYNGR2, TAP1, TESC, TGFBR3, TMA7, TNFRSF1B, TNFRSF6B, TNFSF10, TOMM20, TSPO, TUBB, VEGFC
Column: 41467_2025_58897_MOESM7_ESM.xlsx-Macaque_cell_type_markers-Vein_endothelial_cell

Genes (137): ABR, ACTA2, ACTG2, ACTN4, ADM, AEBP1, AKAP12, AMOTL2, ANKRD10, APOD, ARHGAP10, ARID5B, ATP13A3, ATP2B4, BCL2L1, CCDC80, CD44, CD82, CDC42BPA, CDKN1C, CNN1, COL14A1, COL4A1, CORO6, CRYAB, CSRP1, CYBRD1, DAAM2, DAXX, DCN, DES, DGKD, DHRS3, ECRG4, EDNRA, EDNRB, EFHD1, EHD1, EMILIN1, EPAS1, EPB41L1, EPB41L2, F8, FADS3, FHL1, FLNA, FOXN3, GAS6, GJA4, HES1, HEY1, HRH2, ICAM2, ID4, IGFBP3, IGFBP5, ILK, IRAG1, ITGA7, ITGA8, ITGB5, ITM2C, JAG1, KANK2, KCNE4, KIAA1217, LAMA2, LGI4, LMOD1, LPL, LRP1, LUC7L3, MAP1B, MCAM, MFGE8, MRGPRF, MUSTN1, MYADM, MYH11, MYL9, MYLK, NBEAL1, NDRG2, NDRG4, NES, NEXN, NIBAN1, NKTR, OAZ2, PALLD, PDGFRB, PDLIM3, PDXP, PELO, PGF, PHIP, PHLDB2, PLA2G2A, PLPP3, PLS3, PMEPA1, PPP1CB, PPP1R14A, PRELP, PRNP, PTGER4, RAMP1, RASGRP2, RBPMS2, RERGL, RGCC, RGMA, RGS5, RHOQ, ROCK2, S100A4, SDC2, SDC4, SEMA3G, SLC39A14, SLC7A2, SLIT3, SOD3, SORBS2, SYTL2, TBX3, TGFBI, THBS1, TIMP2, TPM2, UACA, UGCG, VCL, WFDC1, ZEB2, ZFHX3, ZYX
Column: 41467_2025_58897_MOESM7_ESM.xlsx-Macaque_cell_type_markers-Unnamed_15

Genes (119): ABCA1, ABHD17B, ABI3BP, ACKR3, ADAM10, ADD3, ADGRG3, ADM, AKAP12, AKR1C8, ANP32B, ANXA1, ANXA5, ANXA7, ARID5B, ARL4A, ATXN3, BRI3, CAMKK2, CAVIN2, CCL21, CEMIP2, CHST15, CLTA, COL4A2, CYB5R3, DAB2, DDIT4, DENND2A, DEPDC5, DMTN, DOCK5, DYNLRB1, EIF3E, EIF4B, ELK3, ENY2, EPB41L2, ETFB, FAM174B, FCER2, FGL2, FLT4, FRMD4B, GABARAPL2, GGT5, GIMAP4, GJA1, HERPUD1, HES1, HYAL2, JUP, KDELR1, KIF2A, KRTCAP2, LAYN, LIMK2, LITAF, LMO2, LYN, LYVE1, MAN1A1, MMRN1, MYC, MYZAP, NAP1L1, NPM1, NR2F2, NRP2, NSA2, PABPC1, PAK2, PALD1, PDPN, PGRMC1, PIEZO2, PKHD1L1, PLBD1, PLCXD3, PLPP1, PPFIBP1, PROS1, PSEN2, PTX3, RAB11A, RAB11FIP1, RAB3IL1, RALGDS, RCAN1, RELN, RGS16, S100A16, SCG3, SCN1B, SEMA3A, SFRP1, SH3BGRL3, SIPA1L2, SNTB2, SOCS2, SPSB1, TBX1, TC2N, TFPI, TGFBR2, TGFBR3, TIMP1, TIMP2, TIPE1, TIPE3, TMBIM4, TMEM123, TMOD3, TSPO, TUBB, UBTD1, UGP2, VAV3, VGLL4
Column: 41467_2025_58897_MOESM7_ESM.xlsx-Macaque_cell_type_markers-Lymphe_endothelial_cell

Genes (137): ACKR1, ACTA2, ACTG2, ACTN4, AIFM2, AKAP1, ALDH1A3, ALPK1, ARHGDIB, ARL15, BCAM, CD300LG, CD44, CD52, CD82, CD93, CDC42EP1, CDC42EP3, CFLAR, CLEC3B, CMIP, CNOT12, COL14A1, CRYBG3, CSRP2, DAXX, DES, DGKD, DHRS3, DOCK11, ECRG4, EDN1, EFHD1, EGFR, EPS8, FADS3, FAM107A, FAM167B, FBLN2, FGFR1, FILIP1L, FLNA, FMO2, FOSL2, HLA-DMA, HLA-DMB, HLA-DQA1, HLA-F, HSPG2, ICAM1, ICAM2, IFIT5, IL1R1, IL6, ITGA7, ITGB5, ITM2A, JAG1, JAM2, KCNE4, KIAA0040, LAP3, LIFR, LIMA1, LMOD1, LPCAT2, LRP1, LRRC32, LRRC8C, MCAM, MECOM, MFGE8, MGLL, MGP, MINDY4, MUSTN1, MYH11, MYL9, MYLK, NAA38, NCOA3, NDRG4, NES, NIBAN1, NOSTRIN, NTN4, NUAK1, PALLD, PALM2AKAP2, PALMD, PDGFB, PDGFRB, PELO, PIK3C2A, PITPNC1, PKP4, PLEKHO1, PLPP3, PLTP, PLVAP, PPP1CB, PPP1R14A, PRELP, PRSS23, PSMB9, PTGER4, PTPRB, RASL11A, RERGL, RFLNB, RFTN1, RND3, RNF213, SAMHD1, SCARB1, SEMA3G, SERPINH1, SHROOM4, SLCO1B3, SLFN5, SLIT3, SMAD7, SOD3, SORBS2, SOX17, SPOCK2, SRARP, SSBP3, STC1, STOM, TAGLN, THBS1, TIMP4, TMEM47, TNFRSF1B, TPM2, TRIML2
Column: 41467_2025_58897_MOESM7_ESM.xlsx-Macaque_cell_type_markers-Unnamed_17

Genes (131): ADAM15, AIF1L, AKR1B1, ALDH1A3, ALPL, AMD1, ARHGAP4, ARHGDIB, ARL15, ASNS, ATP1B3, ATP2A3, ATP6V0E1, BAG3, BMX, CAVIN2, CC2D2B, CCN1, CD2AP, CD34, CD52, CD86, CD93, CDC42EP3, CDK19, CLEC3B, CLU, COL8A1, DAXX, DDIT4, DHRS3, DHRS7B, DLL4, DOCK9, DUSP6, ECE1, EDN1, EFNB2, EGFL8, ENPP2, EPAS1, ERG, FAM107A, FBLN2, FBLN5, FLNB, FLT1, FN1, FXYD5, GARRE1, GATA2, GJA4, GPR146, HEG1, HERPUD1, HEY1, HLA-DMA, ICAM1, ICAM2, IFI27L2, IFI6, IFNGR1, IGFBP3, IL20RB, ITGA5, ITGB4, ITPRID2, ITSN2, KIAA1671, LAPTM5, LDB2, LMNA, LMO2, LPCAT2, LRRC32, LYZ, MAP2K3, MECOM, MGP, MGST2, NAA10, NEBL, NHERF2, NR4A1, NSG1, PALMD, PCSK5, PIK3R3, PLAT, POMP, PPP1CB, PRSS23, PSMB9, PTPRB, PTPRJ, PTPRM, RAVER1, RND3, RNF144B, S100A16, S1PR1, SEMA3G, SERPINE2, SGK1, SH3BGRL3, SKIL, SLC44A2, SLC6A6, SMAD7, SMC6, SNRK, SOX17, SPECC1, SPOCK2, SPTAN1, STMN1, SULF2, SYNPO, SYT8, THSD7A, TM6SF1, TMEM100, TMEM88, TMOD3, TNFRSF10A, TNFSF10, TNNI2, TSPO, USP22, VEGFA, VEGFC
Column: 41467_2025_58897_MOESM7_ESM.xlsx-Macaque_cell_type_markers-Artery_endothelial_cell

Genes (136): ABCA1, ABCA5, ACKR1, ACTA2, ACTG2, ADCY3, ADM, AEBP1, AKR1C1, APOD, ARHGAP10, BEX4, BNIP3, BNIP3L, C1S, CALD1, CAMK2N1, CCDC80, CD200, CD302, CD44, CD55, CNN1, CNN3, COL4A1, CORO6, CRYAB, CSRP2, DAAM2, DCN, DES, DOCK11, EBF1, ECRG4, EDNRA, EDNRB, EFHD1, EGLN1, EMILIN1, EPS8, FADS3, FAM110D, FAM167B, FGF7, FHL1, FLNA, GGT5, GSTM5, HIPK3, HRH2, HSPB8, IGFBP5, IL1R1, IRAG1, ITGA7, ITGA8, ITIH5, ITM2C, KCNAB1, KCNE4, KIAA0040, LGI4, LHFPL6, LITAF, LMOD1, LPL, LRP1, MAOA, MAP3K8, MAP7D3, MAPRE2, MCAM, MCF2L, MFGE8, MINDY4, MRGPRF, MUSTN1, MYC, MYH11, MYL9, MYLK, MYO1B, NBL1, NDRG2, NEXN, NIBAN1, NR2F2, NRP1, NRP2, OSBPL1A, PDGFRB, PDLIM3, PDXP, PELO, PGF, PGM5, PID1, PLCXD3, PLVAP, PMEPA1, PPP1R14A, PRELP, RASAL2, RASL11A, RBPMS2, RERGL, REV3L, RGCC, RGMA, RGS16, RHOBTB3, RHOQ, ROCK2, SAT2, SCN1B, SDC2, SELENOM, SLC39A14, SLC7A2, SLIT3, SOD3, STING1, STOM, SYNE1, SYTL2, TAGLN, TESC, TFPI, TGFBR3, THBS1, TIMP1, TIMP2, TNC, TPM2, UBA2, ZEB2
Column: 41467_2025_58897_MOESM7_ESM.xlsx-Macaque_cell_type_markers-Unnamed_19

Genes (127): ACAD10, ADGRE1, ADGRE5, ADISSP, AIF1, ANXA1, AP2S1, APBB1IP, ARHGAP4, ARHGAP45, ARHGDIB, ARPC5, ARRB2, ATP1B3, AZU1, BAZ1A, BCL2A1, BID, BIN2, BLOC1S1, BRI3, C19orf38, C1orf162, C5AR1, CAPG, CASP1, CD163, CD48, CD52, CD53, CD55, CD68, CFP, CNPY3, COPE, CORO1A, COTL1, COX8A, CREG1, CSTB, CTSA, CTSB, CTSD, CTSS, CTSZ, CYBB, DHRS7, DPH2, EIF3L, EMP3, FCAR, FCER1G, FCN1, FGR, FXYD5, GLUL, GPSM3, GRB2, GRK2, GRN, HCK, HSBP1, IDO1, IFI30, IFNGR2, IL1B, ITGAM, ITGB2, LAMTOR4, LAPTM5, LCP1, LRRC25, LYN, LYZ, MAN2B1, MYO1F, NCF2, NDUFA2, NPC2, PFN1, PGD, PLAC8, PLEK, PLIN2, PMVK, PRDX5, PRDX6, PRR13, PTPN2, PTPN6, PTPRC, PTX3, PYCARD, RGS18, RGS19, RHOG, RILPL2, RIPOR2, RNASE6, RNASET2, RNF149, S100A4, S100P, SERP1, SERPINA1, SERPINB1, SH3BGRL, SLC11A1, SMAP2, SPMIP1, SRI, STXBP2, SYK, TALDO1, TKT, TLR2, TLR4, TNFAIP3, TNFSF13B, TRAPPC5, TSPO, TUBA4A, TYMP, VCAN, VSIR, WAS, ZEB2
Column: 41467_2025_58897_MOESM7_ESM.xlsx-Macaque_cell_type_markers-Macrophage

Genes (122): ABCG4, ADAMTS9, AKAP1, ARCN1, ARID5B, ASH1L, ATN1, BACE1, BCAM, BCL9L, BUD13, C1QTNF5, C2CD2L, CADM1, CBL, CCDC15, CD300LG, CD3D, CD3E, CD82, CDC42BPA, CHEK1, CLMP, CRIM1, CSGALNACT1, CSRP2, CTNNAL1, CTTN, DDX6, DPAGT1, DRC12, DSCAML1, ELK3, ERG, ESAM, FADS3, FBLN2, FEZ1, FGFR1, FHL1, FILIP1, FMO2, FSTL1, FXYD6, FYRD1, GARRE1, GINM1, GRAMD1B, H2AX, HDGFL3, HEPACAM, HINFP, HMBS, HSPG2, HYLS1, HYOU1, IFT46, IL10RA, ITM2A, JAML, LDB2, LMAN1, LUZP1, MCAM, MGP, MPZL2, MSANTD2, MSRB3, NBEAL1, NBL1, NCKAP1, NLRX1, NPR1, NR2F2, NRGN, OAZ2, PCSK7, PDLIM1, PELO, PHLDB1, PITPNC1, PKNOX2, PLAAT3, PLCB4, PLPP1, RND3, RNF214, RPS25, S100A16, SCN2B, SCN3B, SCN4B, SIAE, SIDT2, SIK3, SLC37A2, SLC37A4, SLFN5, SNCG, SOX17, SPA17, STC1, STT3A, TAGLN, TCEAL4, TGFBR3, THY1, TJP1, TMEM218, TMEM25, TNFAIP1, TNFRSF6B, TREH, TRIOBP, UBE4A, VPS11, VSIG2, VWA5A, WASL, ZMYND11, ZNF202, ZPR1
Column: 41467_2025_58897_MOESM7_ESM.xlsx-Macaque_cell_type_markers-Unnamed_21

Genes (127): A4GALT, ACSL3, ACTA2, ADAR, AIFM2, AKAP1, AKAP8, ALDH1A3, ALPK1, ANKRD12, APOD, ARGLU1, ARL15, ATP1A1, BMPR2, BOD1L1, C11orf91, C12orf57, C1QTNF1, CASKIN2, CD109, CD320, CD46, CD74, CD86, CHLSN, CLEC14A, CPD, CTNNAL1, CTSS, DAXX, DCAF8, DDX17, DUS4L, DUSP6, EFNA4, EGLN1, FADS3, FAM107A, FCER2, GOLGA4, GPR155, GSN, HIF1A, ICAM2, IGF2, IGF2R, IGFBP2, IGFBP6, IL13RA1, INHBB, IQGAP1, ITGA1, ITGB5, ITPR3, LAMA2, LAPTM5, LENG8, MAN1A1, MAP3K6, MCF2L, MGST2, MTUS1, MYO18A, N4BP1, NBL1, NCOA3, NDRG4, NEMF, NKTR, NLRC5, NSUN4, PCGF2, PECAM1, PHACTR2, PJA2, PKP4, PLA2G2A, PLAGL1, PMP22, PRKAG2, PRP4K, PRSS23, PUM1, RAB3GAP2, RAC1, RALA, RAMP3, RBP7, RNASE1, SAMHD1, SEMA3G, SERPING1, SETX, SREK1, SRRM2, SRSF11, STC1, STEAP3, STMN3, SWAP70, SYNE2, TAGLN, TARS1, TBC1D16, TBC1D20, TINF2, TNFRSF1B, TNFSF10, TPM1, TRIB2, TTC19, TTF1, TTYH2, TXNIP, UGCG, UHMK1, UNC119B, USP22, UTRN, VPS36, VPS37B, VWF, WSB1, XRCC5, YEATS2, ZBTB16
Column: 41467_2025_58897_MOESM7_ESM.xlsx-Macaque_cell_type_markers-Unique_capillary_cell

Genes (150): ACTA1, ACTB, ACVRL1, ADAMTS4, ADAMTS5, ADRB2, APOE, ARF6, ARHGAP18, ARL5B, ARL6IP1, ARPP19, ATF4, ATP6V0C, BCAM, BCL10, BCL3, C1orf54, CA8, CALM2, CBFB, CD274, CD38, CDH13, CDKN1A, CEBPB, CITED2, CLIC5, CMTM8, COL4A1, COX6A1, CRIP2, CRK, CXCL10, CXCL9, CYBA, DENND5B, DLC1, DNAJA1, DNAJA4, DNAJB1, EGR1, EIF1, ENG, EXT1, FMO1, FOS, FOSB, GCH1, GEM, GPC6, GPIHBP1, GPX4, HBEGF, HSP90AB1, HSPA5, HSPB1, HSPH1, IER3, IFRD1, IL6, IMPDH2, IRF8, JAM2, KITLG, KLF12, KLF13, LGALS1, LMCD1, LMNA, LNX1, MAFK, MAP1LC3A, MAPK3, MEOX2, MYADM, MYCT1, NALF1, NAMPT, NSUN6, NUS1, OSTF1, PABPC1, PAQR6, PCBP2, PCDH17, PCNA, PDE4B, PDLIM1, PEA15, PERP, PFKFB3, PICALM, PLAUR, PODXL, PRNP, PSMB10, PTPRG, PYCARD, RAB14, RASIP1, RGS5, RND1, RPL22L1, RPL23, RPL23A, RPL31, RPL34, RPL39, RPL8, RPL9, RPLP0, RPLP2, RPS15A, RPS17, RPS24, RPS27L, RSAD2, SEMA6A, SERTAD2, SFR1, SGMS1, SLC10A6, SLC38A2, SLC43A3, SMAGP, SOCS3, SORBS1, SOX18, SPECC1, SPRY4, SRGN, STXBP6, TCF15, TGFB1, TLE4, TMBIM6, TNFRSF12A, TNFRSF1A, TOMM6, TSPAN7, TUBA1A, TUBB6, UBB, UBE2S, UBR1, UPP1, UQCRB, ZC3H10, ZNF704
Column: 41467_2025_58897_MOESM7_ESM.xlsx-Macaque_cell_type_markers-Unnamed_24

Genes (106): ABCC9, ADM, AGT, ARID5B, ASPH, B2M, C1orf21, CD44, CD63, CHRDL1, CILP, CLEC11A, CLSTN3, COL14A1, COL1A1, CSGALNACT1, CST3, CTSK, CYBRD1, CYGB, DCN, DPYSL2, EIF3K, EPHA2, ETS2, FABP4, FAM89A, FGF7, FHL1, FHL2, FST, FXYD5, GAS6, GGT5, GSTM3, GYPC, HEXB, HOPX, ID4, IL1R1, KCNE4, LACTB, LGALS3, LGI4, LPL, MIF, MLF1, MMP14, MSC, MYH10, MYH9, NCOA7, NME2, NPC2, NT5DC2, OLFML2B, PAPPA2, PAWR, PDXP, PELO, PIM1, PLIN2, PLTP, PMP22, PODN, PRRX2, PSMB9, PTCH2, PTGER1, PTGR1, PTTG1IP, RAMP1, RARRES2, RFTN1, RGS5, RPL10A, RPL18, RPL28, RPL30, RPS28, RPS5, S100A10, SAMHD1, SAT2, SERINC2, SERPING1, SLC39A4, SLC7A2, SPRY1, SSR4, STEAP4, TAP1, TFPI, TIMP1, TIMP2, TMEM165, TMSB10, TNFAIP3, TNFRSF1B, TNFRSF21, TRIB2, UBE2D1, UGP2, VCAM1, VEGFA, WNT11
Column: 41467_2025_58897_MOESM7_ESM.xlsx-Macaque_cell_type_markers-Unique_smooth_muscle

Genes (150): ABR, ACTA2, ACTB, ACTN1, ADAMTS1, ADAMTS4, ADAP2, AHNAK, AKAP6, APOD, APOE, APOLD1, ARHGEF7, ATP2A2, ATP2B4, AXL, BCAM, BTG2, CACNB2, CALM2, CAMK2G, CAP2, CASQ2, CCDC107, CCDC3, CEBPB, CLIC4, CLU, COCH, COX6A1, COXFA4, COXFA4L2, CREM, CRIP2, CRISPLD2, CSRP1, CSRP2, CXCL10, CXCL12, DES, DMD, DNAJB1, DOCK8, DSTN, EGR1, EIF4A1, ELL2, ENTPD3, EPAS1, FILIP1, FLNA, FOSB, GADD45A, GJA4, GPRC5C, HEYL, HSPB1, ID3, IL17B, IL6, ISG15, ITGA8, ITIH3, ITPK1, ITPR1, JAG1, KANK1, KCNMA1, KIF13A, LGALS1, LMOD1, LPP, MAFK, MAP1LC3A, MAPRE2, MCAM, MIDN, MRPS6, MYL9, MYLK, NET1, NPY1R, NTN4, OGN, PCBP2, PDK4, PDZRN3, PGF, PGM5, PHACTR1, PHLDA1, PLCE1, PPP1R14A, PPP2R5A, PRKG1, PTP4A3, RAB20, RAP1A, RASL11A, RBPMS2, RCAN2, RERGL, RGS3, RHOJ, RND3, ROCK1, RPL23, RPL23A, RPL24, RPL31, RPL34, RPL8, RPL9, RPS16, RPS17, RPS24, RPS27L, RRAD, S1PR3, SLC22A3, SLIT3, SMTN, SOCS3, SORBS1, SPARC, SPARCL1, SPECC1, SPEG, SUSD5, SYNM, TACC2, TBC1D1, TBX2, TGM2, THBS1, TLN1, TMBIM6, TMEM51, TNFAIP6, TPM1, TPPP3, TUBA1A, TUBB6, UQCRB, VPS37B, VTN, WDR1, WFDC1, ZC3H10, ZFHX3
Column: 41467_2025_58897_MOESM7_ESM.xlsx-Macaque_cell_type_markers-Unnamed_26

Genes (678): AARS1, AARS2, ABCC9, ABHD5, ACAD9, ACADM, ACADS, ACADVL, ACTA1, ACTA2, ACTB, ACTC1, ACTG1, ACTG2, ACTN2, ACVR1, ADAMTS2, ADCY6, ADGRG6, ADSS1, AEBP1, AFG3L2, AGL, AGRN, AHNAK2, AIFM1, AKAP9, ALDH18A1, ALDH3A2, ALG14, ALG2, ALPK3, ALS2, AMPD1, AMPD2, ANG, ANK2, ANKRD1, ANO10, ANO5, ANXA11, AP4B1, AP4E1, AP4M1, AP4S1, AP5Z1, APTX, AR, ARHGAP31, ARHGEF10, ARL6IP1, ASAH1, ASCC1, ASPH, ATG5, ATL1, ATL3, ATM, ATP13A2, ATP1A1, ATP1A2, ATP2A1, ATP7A, ATXN1, ATXN10, ATXN2, ATXN3, ATXN7, B3GALNT2, B3GALT6, B4GALNT1, B4GALT7, B4GAT1, BAG3, BEAN1, BICD2, BIN1, BSCL2, C1R, C1S, CACNA1A, CACNA1C, CACNA1G, CACNA1H, CACNA1S, CACNB2, CACNB4, CALM1, CALM2, CALM3, CALR3, CAPN1, CAPN3, CASQ1, CASQ2, CAV3, CAVIN1, CAVIN4, CCDC78, CCDC88C, CCNF, CCT5, CFAP276, CFL2, CHAT, CHCHD10, CHKB, CHMP2B, CHP1, CHRNA1, CHRNB1, CHRND, CHRNE, CHRNG, CHST14, CLCN1, CLN3, CLTCL1, CNBP, CNTN1, CNTNAP1, COA7, COL12A1, COL13A1, COL1A1, COL1A2, COL25A1, COL3A1, COL4A1, COL5A1, COL6A1, COL6A2, COL6A3, COL9A3, COLQ, COMP, COQ2, COQ4, COQ6, COQ7, COQ8A, COQ9, COX15, COX6A1, COX6A2, CPT1C, CPT2, CRPPA, CRYAB, CSRP3, CTDP1, CTNNA3, CWF19L1, CYLD, CYP27A1, CYP2U1, CYP7B1, DAG1, DCAF8, DCTN1, DDHD1, DDHD2, DES, DGAT2, DGUOK, DHTKD1, DLL4, DMD, DNA2, DNAJB2, DNAJB4, DNAJB6, DNM2, DNMT1, DNMT3B, DOCK6, DOK7, DOLK, DPAGT1, DPM1, DPM2, DPM3, DRP2, DSC2, DSE, DSG2, DSP, DST, DTNA, DUX4, DYNC1H1, DYSF, ECEL1, EEF2, EGR2, ELOVL4, ELOVL5, ELP1, EMD, ENO3, EOGT, ERBB3, ERBB4, ERGIC1, ERLIN1, ERLIN2, ETFA, ETFB, ETFDH, EXOSC3, EXOSC8, EYA4, FA2H, FAM111B, FARS2, FASTKD2, FAT2, FBLN5, FBN1, FBXL4, FBXO38, FDX2, FGD4, FGF14, FHL1, FIG4, FKBP14, FKRP, FKTN, FLAD1, FLNA, FLNC, FLVCR2, FUS, FXN, FXR1, GAA, GAN, GART, GATAD1, GBA2, GBE1, GBF1, GDAP1, GDAP2, GFER, GFPT1, GIPC1, GJA5, GJB1, GJB3, GJC2, GLDN, GLE1, GMPPB, GNB4, GNE, GOLGA2, GOSR2, GPD1L, GRID2, GRM1, GYG1, GYS1, HACD1, HACE1, HADHA, HADHB, HARS1, HCN4, HEXB, HINT1, HK1, HNRNPA1, HNRNPA2B1, HNRNPDL, HNRNPU, HOXD10, HRAS, HSPB1, HSPB3, HSPB8, HSPD1, HSPG2, IBA57, IGHMBP2, ILK, INF2, INPP5K, ISCU, ITGA7, ITPR1, ITPR3, JAG1, JAG2, JPH2, JUP, KARS1, KBTBD13, KCNA1, KCNA5, KCNC3, KCND3, KCNE1, KCNE2, KCNE3, KCNH2, KCNJ18, KCNJ2, KCNJ5, KCNQ1, KIDINS220, KIF1A, KIF1B, KIF1C, KIF21A, KIF26B, KIF5A, KLC2, KLHL40, KLHL41, KLHL9, KY, L1CAM, LAMA2, LAMA4, LAMA5, LAMB2, LAMP2, LARGE1, LDB3, LDHA, LGI4, LIFR, LIMS2, LITAF, LMNA, LMOD1, LMOD3, LPIN1, LRIF1, LRP12, LRP4, LRSAM1, MACF1, MAG, MAP3K20, MAPT, MARS1, MARS2, MATR3, MB, MBNL1, MBNL2, MBNL3, MDH1, MEF2A, MEGF10, MET, MFN2, MGME1, MIB1, MICU1, MME, MORC2, MPDU1, MPV17, MPZ, MRE11, MRPL3, MRPL44, MRPS25, MSTN, MSTO1, MT-ATP6, MT-ND1, MT-ND5, MT-ND6, MTAP, MTMR2, MTO1, MTPAP, MTRFR, MUSK, MYBPC1, MYBPC3, MYF5, MYH11, MYH14, MYH2, MYH3, MYH6, MYH7, MYH8, MYL1, MYL11, MYL2, MYL3, MYL4, MYLK, MYLK2, MYMK, MYO18B, MYO5A, MYO9A, MYOD1, MYOT, MYOZ2, MYPN, NAGLU, NDRG1, NDST1, NEB, NEFH, NEFL, NEK1, NEK9, NEXN, NGF, NHERF1, NIPA1, NKX6-2, NMNAT2, NOP56, NOTCH1, NOTCH2NLC, NPPA, NT5C2, NTRK1, NUP88, OPA1, OPTN, ORAI1, PABPN1, PAX3, PAX7, PCNA, PDK3, PDYN, PEX7, PFKM, PFN1, PGAM2, PGK1, PGM1, PHKA1, PHKB, PHOX2A, PHYH, PIEZO2, PIP5K1C, PKP2, PLD3, PLEC, PLEKHG5, PLN, PLOD1, PLP1, PMP2, PMP22, PNKP, PNPLA2, PNPLA4, PNPLA6, PNPLA8, POGLUT1, POLG, POLG2, POMGNT2, POMK, POMT1, POMT2, POPDC1, POPDC3, PPP2R2B, PPP2R3C, PRDM12, PRDM16, PRDM5, PREPL, PRKAG2, PRKCG, PRPH, PRPS1, PRUNE1, PRX, PSEN1, PSEN2, PTRH2, PUM1, PUS1, PYGM, PYROXD1, RAB7A, RAF1, RAPSN, RBCK1, RBM20, RBM7, RBPJ, REEP1, REEP2, RETREG1, RNASEH1, RNF216, RPH3A, RRM2B, RTN2, RUBCN, RXYLT1, RYR1, RYR2, RYR3, SACS, SBF1, SBF2, SCN11A, SCN1B, SCN2B, SCN3B, SCN4A, SCN4B, SCN5A, SCN9A, SCO2, SCYL1, SDHA, SELENON, SEPTIN9, SETX, SGCA, SGCB, SGCD, SGCE, SGCG, SGCZ, SGPL1, SH3TC2, SIGMAR1, SIL1, SLC12A6, SLC16A1, SLC18A3, SLC1A3, SLC22A5, SLC25A1, SLC25A20, SLC25A4, SLC25A42, SLC25A46, SLC33A1, SLC39A13, SLC52A2, SLC52A3, SLC5A7, SLC9A1, SMCHD1, SMN1, SMN2, SMPD4, SMPX, SNAP25, SNTA1, SNX14, SOD1, SORD, SPART, SPAST, SPEG, SPG11, SPG21, SPG7, SPTAN1, SPTBN2, SPTBN4, SPTLC1, SPTLC2, SQSTM1, STAC3, STIM1, STING1, STUB1, SUCLA2, SUCLG1, SURF1, SVIL, SYNE1, SYNE2, SYT14, SYT2, TANGO2, TARDBP, TBK1, TBP, TCAP, TDP1, TDP2, TECPR2, TECRL, TFG, TGFB3, TGM6, THG1L, TIA1, TIMM22, TK2, TMEM240, TMEM43, TMEM65, TMPO, TNNC1, TNNI2, TNNI3, TNNT1, TNNT2, TNNT3, TNPO3, TNXB, TOP3A, TOR1A, TOR1AIP1, TPM1, TPM2, TPM3, TPP1, TRAPPC11, TRAPPC2L, TRDN, TREX1, TRIM2, TRIM32, TRIM54, TRIM63, TRIP4, TRPC3, TRPM7, TRPV4, TSFM, TTBK2, TTN, TTPA, TTR, TUBA4A, TUBB3, TWNK, TYMP, UBA1, UBA5, UBAP1, UBQLN2, UCHL1, UNC13A, UNC45B, UTRN, VAMP1, VAPB, VCL, VCP, VMA21, VPS13D, VPS37A, VRK1, VWA1, VWA3B, WARS1, WASHC5, WDR73, WNK1, WWOX, XRCC1, YARS1, YARS2, ZBTB42, ZC4H2, ZFHX2, ZFYVE26, ZFYVE27, ZNF469
Column: 41467_2025_58897_MOESM9_ESM.xlsx-Disease_gene_orthologues-GENE_SYMBOL

Genes (565): AARS2, ABCC9, ABHD5, ACAD9, ACADM, ACADS, ACADVL, ACTA1, ACTA2, ACTB, ACTC1, ACTG1, ACTG2, ACTN2, ACVR1, ADAMTS2, ADCY6, AEBP1, AFG3L2, AGL, AGRN, AIFM1, AKAP9, ALDH18A1, ALDH3A2, ALG14, ALG2, ALPK3, ALS2, AMPD1, AMPD2, ANK2, ANKRD1, ANO10, ANO5, ANXA11, AP4E1, AP4M1, AP4S1, APTX, AR, ARHGAP31, ARHGEF10, ARL6IP1, ASAH1, ASCC1, ASPH, ATG5, ATL1, ATL3, ATM, ATP13A2, ATP1A1, ATP2A1, ATP7A, ATXN1, ATXN10, ATXN2, ATXN3, B3GALNT2, B3GALT6, B4GALNT1, B4GALT7, BAG3, BEAN1, BICD2, BIN1, BSCL2, CACNA1A, CACNA1C, CACNA1G, CACNA1H, CACNA1S, CACNB2, CALM1, CALM2, CALM3, CALR3, CAPN1, CAPN3, CASQ1, CASQ2, CAV3, CCDC78, CCDC88C, CCNF, CCT5, CFL2, CHAT, CHCHD10, CHMP2B, CHRNA1, CHRNB1, CHRND, CHRNE, CHRNG, CHST14, CLCN1, CNBP, CNTNAP1, COL12A1, COL13A1, COL1A1, COL1A2, COL25A1, COL3A1, COL4A1, COL5A1, COL6A1, COL6A2, COL6A3, COL9A3, COLQ, COMP, COQ2, COQ4, COQ6, COQ7, COQ9, COX15, COX6A1, COX6A2, CPT1C, CPT2, CRYAB, CSRP3, CTDP1, CTNNA3, CWF19L1, CYLD, DAG1, DCAF8, DDHD1, DDHD2, DES, DGAT2, DGUOK, DHTKD1, DLL4, DMD, DNA2, DNAJB2, DNAJB4, DNAJB6, DNM2, DNMT1, DOCK6, DOK7, DOLK, DPAGT1, DPM2, DPM3, DRP2, DSC2, DSG2, DSP, DST, DTNA, DYNC1H1, DYSF, ECEL1, EEF2, EGR2, ELOVL4, ELOVL5, EMD, ENO3, ERBB3, ERBB4, ERGIC1, ERLIN1, ERLIN2, ETFA, ETFDH, EXOSC3, EXOSC8, EYA4, FA2H, FARS2, FASTKD2, FAT2, FBLN5, FBN1, FBXL4, FBXO38, FGD4, FGF14, FHL1, FIG4, FKBP14, FKRP, FKTN, FLAD1, FLNA, FLNC, FUS, FXN, FXR1, GAA, GAN, GART, GATAD1, GBA2, GBE1, GBF1, GDAP1, GDAP2, GFER, GFPT1, GIPC1, GJA5, GJB1, GJB3, GJC2, GLDN, GLE1, GMPPB, GNB4, GNE, GOLGA2, GPD1L, GRID2, GYG1, GYS1, HACE1, HADHA, HADHB, HCN4, HEXB, HINT1, HK1, HNRNPA1, HNRNPA2B1, HNRNPU, HOXD10, HSPB1, HSPB3, HSPB8, HSPD1, HSPG2, IGHMBP2, ILK, INF2, INPP5K, ISCU, ITGA7, ITPR1, ITPR3, JAG1, JAG2, JPH2, JUP, KBTBD13, KCNA1, KCNA5, KCNC3, KCND3, KCNE1, KCNE2, KCNE3, KCNH2, KCNJ2, KCNJ5, KCNQ1, KIDINS220, KIF1A, KIF1B, KIF1C, KIF21A, KIF26B, KIF5A, KLC2, KLHL9, KY, L1CAM, LAMA2, LAMA4, LAMA5, LAMB2, LAMP2, LDB3, LDHA, LGI4, LIFR, LIMS2, LITAF, LMNA, LMOD1, LMOD3, LPIN1, LRP12, LRP4, LRSAM1, MACF1, MAG, MAPT, MARS2, MB, MBNL1, MBNL2, MBNL3, MDH1, MEF2A, MEGF10, MET, MFN2, MIB1, MICU1, MME, MPDU1, MPV17, MPZ, MRPL3, MRPL44, MRPS25, MSTN, MSTO1, MTAP, MTMR2, MTO1, MTPAP, MUSK, MYBPC1, MYBPC3, MYF5, MYH11, MYH14, MYH6, MYH8, MYL1, MYL11, MYL2, MYL3, MYL4, MYLK, MYLK2, MYO18B, MYO5A, MYO9A, MYOD1, MYOT, MYOZ2, MYPN, NAGLU, NDRG1, NDST1, NEB, NEFH, NEFL, NEK1, NEK9, NEXN, NGF, NHERF1, NIPA1, NKX6-2, NMNAT2, NOP56, NOTCH1, NPPA, NT5C2, NTRK1, NUP88, OPA1, OPTN, ORAI1, PAX3, PAX7, PCNA, PDK3, PDYN, PEX7, PFKM, PFN1, PGAM2, PGK1, PHKA1, PHKB, PHOX2A, PHYH, PIP5K1C, PKP2, PLD3, PLEC, PLEKHG5, PLN, PLOD1, PLP1, PMP2, PMP22, PNKP, PNPLA2, PNPLA6, PNPLA8, POGLUT1, POLG, POLG2, POMT1, POMT2, POPDC1, POPDC3, PPP2R2B, PPP2R3C, PRDM16, PRDM5, PREPL, PRKAG2, PRPH, PRX, PSEN1, PSEN2, PTRH2, PUM1, PUS1, PYGM, PYROXD1, RAF1, RAPSN, RBCK1, RBM20, RBPJ, REEP1, REEP2, RNF216, RPH3A, RRM2B, RTN2, RYR1, RYR2, RYR3, SACS, SBF1, SBF2, SCN11A, SCN1B, SCN2B, SCN3B, SCN4A, SCN4B, SCN5A, SCN9A, SCO2, SCYL1, SETX, SGCA, SGCB, SGCD, SGCE, SGCG, SGCZ, SGPL1, SH3TC2, SIGMAR1, SIL1, SLC18A3, SLC1A3, SLC25A1, SLC25A20, SLC25A4, SLC25A42, SLC25A46, SLC33A1, SLC39A13, SLC52A3, SLC5A7, SLC9A1, SMCHD1, SMPD4, SMPX, SNAP25, SNTA1, SNX14, SOD1, SPAST, SPEG, SPG11, SPG21, SPG7, SPTLC1, SPTLC2, SQSTM1, STAC3, STIM1, STUB1, SUCLA2, SUCLG1, SURF1, SVIL, SYNE1, SYNE2, SYT14, SYT2, TARDBP, TBK1, TBP, TCAP, TDP1, TDP2, TECPR2, TECRL, TFG, TGFB3, TGM6, THG1L, TIA1, TIMM22, TK2, TMEM65, TMPO, TNNC1, TNNI2, TNNI3, TNNT1, TNNT2, TNNT3, TNPO3, TNXB, TOP3A, TOR1A, TOR1AIP1, TPM1, TPP1, TRAPPC2L, TREX1, TRIM2, TRIM32, TRIM54, TRIM63, TRIP4, TRPC3, TRPM7, TRPV4, TSFM, TTBK2, TTN, TTPA, TTR, TUBA4A, TYMP, UBA1, UBA5, UBAP1, UBQLN2, UCHL1, UNC13A, UNC45B, UTRN, VAMP1, VAPB, VCL, VCP, VMA21, VPS13D, VPS37A, VRK1, VWA1, WDR73, WNK1, WWOX, XRCC1, YARS2, ZC4H2, ZFHX2, ZFYVE26, ZFYVE27
Column: 41467_2025_58897_MOESM9_ESM.xlsx-orthologs_pval-symbol_human; 41467_2025_58897_MOESM9_ESM.xlsx-avg_exp-Unnamed_0; 41467_2025_58897_MOESM9_ESM.xlsx-prct_positive-Unnamed_0

Paper: PMC12187938 (part 3 of 4)
